Paper: PMC3599239
Source: Rummagene, which extracts columns of genes from supplementary tables. Genes are given as human symbols even where the study used another organism, and not in the table's order.

Column: 1477-5751-12-6-S1.xls-Suppl_Table_2-Supplemental_Table_2_Biallelic_genotyping_results
Caption: dogs thus providing evidence that none of the candidate genes underlie OM (Additional file **1**)  Additional file 1: Table S1Genotyping results for microsatellites on the ABI 3130 genetic analyzer. Dogs with one recombination or mutation event are boxed. Light gray boxes indicate a second recombination or mutation event. Dark gray boxes indicate a third recombination or mutation event. Table S2. Biallelic genotyping results. Biallelic genotyping results with SNP information, SNP # correlates with Table 1, SNP position  Click here for file
Genes (6): TYRP1 COMT GPNMB MC1R ASIP MITF
